Paper: PMC9886283 (part 60 of 238)
Gene lists read by software from the paper's tables and supplementary files (Rummagene). Names were converted to human gene symbols, whatever the organism studied; row order is not kept.

Column: Table1.XLSX-target_module_up_symbol-Unnamed_235
Caption: Click here for additional data file
Genes (2347): A4GALT AACS AAK1 AAMDC AAR2 AARSD1 ABCA1 ABCA7 ABCC5 ABCC6 ABCE1 ABCF1 ABCF3 ABCG2 ABHD2 ABHD4 ABHD5 ABHD6 ABI1 ACAA1 ACAP1 ACAP2 ACAT2 ACBD3 ACKR4 ACO1 ACOT11 ACOT9 ACP5 ACTN3 ACTR3B ACVR1 ACYP1 ADAM10 ADAM11 ADAM19 ADAMTSL3 ADAP2 ADAT1 ADCY1 ADCY3 ADCY9 ADGRA2 ADGRB1 ADGRB2 ADGRG1 ADH1A ADH1C ADH5 ADI1 ADISSP ADK ADNP ADO ADPRH ADRB2 ADTRP AFF1 AFG2B AGA AGER AGFG2 AGGF1 AGL AGO2 AGO3 AGPAT1 AGPAT4 AGPAT5 AGR2 AHCTF1 AHSA1 AIDA AIRIM AJAP1 AKAP11 AKAP5 AKAP7 AKAP8 AKAP9 AKIP1 AKT1 ALAS1 ALCAM ALDH18A1 ALDH1A1 ALDH3A1 ALDH8A1 ALDH9A1 ALDOB ALDOC ALG3 ALG8 ALKBH1 AMD1 AMDHD2 AMT ANAPC13 ANG ANGEL1 ANGPTL2 ANKHD1 ANKRD11 ANKRD17 ANKRD2 ANKRD46 ANKS1A ANO1 ANO10 ANO2 ANXA3 ANXA7 AOAH AOC2 AP1G1 AP3M2 AP4M1 AP5M1 AP5Z1 APBB1 APC2 APEX2 APLP2 APOBEC3G APOLD1 APOO APRT AQP3 AQP7 ARF1 ARF4 ARFIP2 ARHGAP33 ARHGAP45 ARHGDIG ARHGEF1 ARHGEF12 ARHGEF15 ARHGEF16 ARHGEF17 ARHGEF2 ARHGEF4 ARHGEF9 ARID3B ARID5B ARL15 ARL2 ARL4C ARMCX4 ARMCX6 ARPC1A ARPC1B ARPC3 ARPC5L ARPP21 ARSB ASAP1 ASF1B ASH1L ASH2L ASIC2 ASIC3 ASNSD1 ASRGL1 ASTE1 ATAD2 ATAT1 ATF3 ATG101 ATG2A ATG4A ATM ATOSB ATP11A ATP13A2 ATP1B2 ATP2B2 ATP2B4 ATP5F1C ATP5F1E ATP5MC1 ATP5MC2 ATP5MF ATP5MJ ATP5PB ATP6AP2 ATP6V0E1 ATP6V1B2 ATP6V1D ATP6V1E1 ATP8A1 ATR ATRAID ATXN1 AURKA AURKB AVL9 AXL AZI2 B3GAT1 B4GALT4 B4GALT5 B4GAT1 BABAM2 BACE2 BAG5 BAP1 BAZ1B BBC3 BBIP1 BCL2 BCL7B BCL9 BEAN1 BECN1 BHLHE41 BHMT2 BICRA BICRAL BIRC2 BIRC5 BLCAP BLK BLMH BLNK BLTP2 BMAL1 BMP4 BMS1 BMX BNC1 BNIP3 BNIP3L BORCS6 BPNT2 BRAF BRAP BRCA1 BRCC3 BRD2 BRD7 BRF2 BRSK2 BST2 BTBD8 BTG3 BTN2A1 BTN3A2 BUB1 BUB1B BUB3 BUD31 BZW1 BZW2 C10orf88 C14orf132 C14orf93 C1QL1 C1R C1orf159 C2CD2 C2CD5 C2orf68 C3orf52 C5 CA4 CA9 CAB39 CABP1 CACNA1A CACNA1G CACNA1H CACNA1I CACNA2D2 CACNB3 CACNG2 CACNG3 CACYBP CAD CADM1 CADM4 CALCOCO1 CALU CALY CAMK1D CAMK1G CAMSAP1 CAMSAP2 CAMTA2 CAP2 CAPN1 CAPN7 CARHSP1 CARM1 CARS2 CARTPT CASP10 CASP2 CASP5 CASP7 CASQ2 CAVIN1 CAVIN3 CBLB CBX3 CBX5 CCDC106 CCDC15 CCDC177 CCDC59 CCDC92 CCKBR CCL13 CCL18 CCL20 CCN5 CCNA2 CCNB2 CCNF CCNG2 CCP110 CCR4 CCT2 CCT3 CCT4 CCT6A CD14 CD151 CD1A CD200 CD300A CD4 CD7 CD84 CDADC1 CDC123 CDC14B CDC25A CDC50A CDCA3 CDCA4 CDH2 CDH3 CDH4 CDK11A CDK19 CDK2 CDK2AP1 CDK2AP2 CDK3 CDK4 CDK5R1 CDKL3 CDKN1A CEACAM1 CEBPD CEBPG CELF1 CELSR1 CEMIP2 CEND1 CENPB CENPE CENPF CEP112 CEP162 CERK CES1 CFAP410 CFAP46 CFAP74 CFD CFLAR CGRRF1 CHCHD2 CHEK2 CHMP2A CHMP2B CHMP7 CHN1 CHORDC1 CHP1 CHP2 CHPT1 CHRNA10 CHST15 CHTOP CIAO3 CIB2 CIITA CISD1 CISH CIT CKAP2 CKAP5 CKMT2 CLBA1 CLCN3 CLCN4 CLDN3 CLEC10A CLEC16A CLEC5A CLIC1 CLIC5 CLIP4 CLK3 CLPB CLUH CMPK1 CNBP CNKSR2 CNNM1 CNOT4 CNP CNR1 CNTLN COA1 COA4 COASY COL17A1 COL18A1 COL1A1 COL21A1 COL8A2 COPB1 COQ4 COQ8A CORO1A CORO1B CORO1C COX11 COX4I1 COX5A COX7A2 CPA3 CPEB1 CPSF4 CPSF6 CPTP CPVL CRABP1 CREB3 CREG1 CRELD1 CRHR1 CRIP1 CRK CRLF3 CROCC CRTAP CRTC3 CRYL1 CSGALNACT1 CSGALNACT2 CSNK1G1 CSNK2A2 CST3 CSTA CTAGE9 CTCF CTDP1 CTDSPL CTNNAL1 CTNNB1 CTRL CTSF CTSO CUEDC1 CUEDC2 CUL2 CUL4A CWH43 CXCR4 CXCR6 CYB5R1 CYBA CYBB CYFIP1 CYP1B1 CYP2R1 CYRIA CYTH1 CYTH2 CZIB DAGLA DAPK1 DARS1 DBF4 DCAF4 DCK DCP2 DCTN1 DCTN3 DCTPP1 DDB2 DDIT3 DDIT4 DDX24 DDX31 DDX39A DDX3Y DDX42 DDX46 DEAF1 DECR1 DELE1 DENND1C DENND2D DENND3 DENND5A DEPP1 DERA DERL2 DGCR2 DGCR8 DGKI DHDDS DHX15 DHX32 DHX8 DIMT1 DIO1 DKC1 DKK3 DLEC1 DLG3 DLGAP1 DLGAP4 DLGAP5 DLK2 DLX5 DMAC2L DMPK DNAAF2 DNAAF5 DNAH17 DNAH6 DNAI4 DNAJB1 DNAJB14 DNAJB9 DNAJC11 DNAJC12 DNAJC17 DNAJC2 DNAJC22 DNAJC3 DNASE1L1 DNASE2 DNM1 DNMT3A DNMT3B DNTTIP2 DOCK1 DOCK3 DOCK6 DOCK9 DOLK DPEP2 DPM1 DPYD DR1 DRG2 DROSHA DSCC1 DSN1 DTL DTNA DUS1L DUSP1 DUSP10 DUSP3 DUSP4 DUSP5 DUSP6 DUSP8 DUT DVL1 DYM DYNC1I2 DYNC1LI1 DYNC2I1 DYNLL1 DYRK1B DYRK2 DYRK3 DZANK1 DZIP1 E2F2 E2F3 E2F4 E2F8 EBP ECD ECH1 ECHDC2 ECI2 ECT2 EDEM1 EDF1 EEA1 EED EFNB1 EGFR EHD2 EIF1B EIF2S2 EIF3B EIF3F EIF3H EIF3J EIF4EBP1 ELAVL2 ELF1 ELF4 ELK3 ELOVL6 EMC7 EMC8 EML1 EMP2 EMSY ENDOD1 ENO1 ENOPH1 ENOSF1 ENTPD1 ENTREP3 EOGT EPB41L4A EPB41L4B EPHA3 EPHB4 EPN2 EPRS1 ERAP2 ERBB3 ERCC6L ERLIN1 ERN1 ERO1B ESD ESM1 ESPL1 ESYT1 ETV3 EVL EXD2 EXOC2 EXOC7 EXOSC10 EXOSC9 EZH1 EZH2 F10 FADS1 FAIM FAM110B FAM110D FAM114A1 FAM149A FAM20B FAM222B FAM32A FANCA FANCI FAS FBLN2 FBN1 FBP1 FBXL12 FBXL14 FBXL18 FBXL7 FBXO11 FBXO21 FBXO3 FBXO42 FBXW4 FCGBP FCGR2B FERMT2 FEZF2 FGFBP1 FGFR3 FGL2 FHOD3 FICD FIG4 FKBP14 FKBP3 FLAD1 FLNA FLNC FLOT1 FMO2 FMO4 FOSL1 FOXC2 FOXD2 FOXI1 FOXJ3 FOXO1 FOXO4 FPGS FPGT FPR1 FPR3 FRAT2 FRMPD1 FRMPD4 FRS2 FRZB FSD1 FTO FTSJ3 FUS FXYD1 GABARAPL1 GABARAPL2 GABBR1 GABBR2 GABPA GABPB1 GABRA1 GABRA4 GABRD GABRP GADD45A GADD45GIP1 GAGE1 GAR1 GARRE1 GATAD2A GATM GBX2 GCKR GDAP1 GDAP1L1 GDF10 GDPD5 GET3 GFOD1 GFPT1 GFUS GGNBP2 GINS1 GINS2 GJA5 GJC1 GK GLA GLB1 GLI2 GLRX GLRX3 GLT8D2 GM2A GMDS GMEB1 GMEB2 GNA15 GNB5 GNG12 GNG13 GNL3 GNPDA1 GOLGA1 GOLGB1 GPATCH1 GPATCH2L GPATCH3 GPATCH8 GPC1 GPC3 GPER1 GPKOW GPN2 GPN3 GPNMB GPR107 GPR153 GPR157 GPR162 GPR176 GPR183 GPR22 GPR63 GPR87 GPRASP3 GPRC5A GPRC5C GPS1 GPSM2 GRB10 GRIK4 GRK4 GRM3 GRSF1 GRWD1 GSDME GSTM2 GSTM4 GTF2E1 GTPBP4 GYG1 GYS1 H2AZ1 H2AZ2 H2BC11 H2BC21 H2BC5 HABP4 HACD1 HACD2 HAND2 HARS1 HAT1 HAUS4 HAUS5 HAX1 HBP1 HBS1L HCFC2 HCK HDAC1 HDAC2 HDAC6 HDAC9 HDDC2 HEATR3 HEBP1 HECTD3 HELZ HERC6 HERPUD1 HES2 HGSNAT HIC1 HILPDA HK1 HLA-DMA HLA-DPA1 HLA-DQB1 HLA-DRA HMGCR HNRNPA1 HNRNPC HNRNPD HNRNPF HNRNPR HNRNPUL1 HOMER1 HOXA3 HOXA6 HOXC5 HOXC6 HOXC8 HP HPCA HPGDS HPN HPS1 HPSE HPSE2 HRH3 HS1BP3 HS2ST1 HS6ST1 HSBP1 HSD17B10 HSD17B12 HSF1 HSP90AA1 HSP90B1 HSPA13 HSPA14 HSPA4 HSPA6 HSPB1 HSPB3 HYOU1 IARS1 IARS2 ICAM1 ICAM2 ICAM3 ICAM4 ICAM5 ICE2 ICMT ID2 IDI1 IDS IDUA IER3 IFIH1 IFIT3 IFITM2 IFNAR1 IFRD1 IFRD2 IFT122 IFT140 IFT25 IFT38 IFT70A IFT74 IGBP1 IGF1R IGF2R IKBKB IKZF1 IL10 IL11 IL13RA1 IL15RA IL17RB IL22RA1 IL23A IL24 IL6R IL7R ILK IMPA2 IMPDH2 INA ING4 INPP4A INPP4B INPP5D INPP5J INPP5K INSIG1 INTS3 IPO13 IPO8 IPO9 IQCE IQSEC2 IRAK4 IRF1 IRF7 IRF9 IRX5 ISYNA1 ITCH ITGA1 ITGA2 ITGA6 ITGAX ITGB2 ITM2B ITPKC ITPR2 ITPRID2 ITSN1 ITSN2 IZUMO4 JADE2 JADE3 JAK1 JAK2 JAKMIP2 JARID2 JCAD JCHAIN JHY JMJD6 JOSD1 JPH2 JUNB KALRN KANK3 KANSL1L KAT2B KAT6B KATNBL1 KCNA1 KCNAB3 KCNC4 KCND1 KCND3 KCNIP2 KCNJ2 KCNJ6 KCNJ9 KCNK1 KCNK10 KCNMB1 KCNMB3 KCNN3 KCTD15 KCTD5 KDM1A KDM3A KDM4D KDM5B KDM5C KDM6B KDM7A KDR KHDRBS1 KHDRBS2 KIAA0753 KIF11 KIF15 KIF17 KIF1C KIF20A KIF2C KIF4A KIFC1 KIRREL1 KIT KLC1 KLF13 KLF7 KLF8 KLF9 KLHDC2 KLHL12 KLHL21 KLHL24 KLHL25 KLHL3 KLHL9 KLKB1 KLRB1 KMT5B KNL1 KNOP1 KPNA5 KPNB1 KREMEN2 KRT23 KRT32 KRT6A KYNU L3MBTL1 LAGE3 LAMA3 LAMA4 LAMB2 LAMC1 LAMP2 LAMP5 LARGE1 LARP4 LARP7 LATS1 LBP LBR LDB1 LEPROTL1 LETMD1 LFNG LGALS2 LGALS3 LGALS9 LGMN LIFR LIMK1 LIMK2 LIN37 LIN7B LIPA LLGL1 LMAN2 LMBRD1 LMNA LPAR6 LPIN1 LPL LPP LRBA LRP1 LRP10 LRP12 LRP2 LRP2BP LRP3 LRPAP1 LRRC17 LRRC59 LRRC61 LRRC8E LRRN2 LRRTM4 LSG1 LSM14A LSM2 LSM3 LSM4 LTBP1 LTBP3 LY96 LYN LYPLA2 MACO1 MACROH2A1 MAD2L1 MADD MAFF MAGI2 MAK MAK16 MAMLD1 MAN1A1 MAN1B1 MAN2B1 MAN2B2 MANBA MANEA MAOA MAP1B MAP2 MAP2K1 MAP2K3 MAP3K4 MAP3K7CL MAP3K9 MAP4K4 MAPK11 MAPK13 MAPK7 MAPK8IP1 MAPK8IP2 MAPK8IP3 MAPK9 MAPKAP1 MAPKAPK2 MARCKSL1 MARF1 MARK4 MAST2 MAST3 MAST4 MATN1 MAU2 MBD1 MBNL1 MBTPS1 MCCC1 MCFD2 MCM10 MCM3 MCM5 MCOLN1 MCOLN3 MCPH1 MCTS1 MDC1 MDM2 ME2 MEAK7 MECP2 MED1 MED17 MED8 MEF2A MEF2C MELK MFAP1 MFAP2 MFAP4 MGAT2 MGAT3 MGAT4C MGST2 MICALL1 MICU1 MID2 MIEF1 MILR1 MINDY1 MKNK1 MKRN2 MLEC MLH3 MLLT11 MMP1 MMP19 MMP28 MMP9 MNAT1 MOB1A MOB3B MOCS1 MOCS3 MOGS MOK MPP1 MPP2 MPRIP MR1 MRGBP MRM2 MROH7 MRPL17 MRPL18 MRPL2 MRPL20 MRPL24 MRPL3 MRPL33 MRPL40 MRPL42 MRPS10 MRPS16 MRPS22 MRPS33 MRPS34 MRPS35 MRTFA MS4A6A MSL3 MSR1 MSRB1 MTCH2 MTCL1 MTERF4 MTFR1 MTHFD1 MTIF2 MVK MVP MXD3 MXI1 MYB MYBL1 MYBPH MYC MYCBP MYCBP2 MYCN MYCT1 MYF5 MYH11 MYH14 MYL5 MYLK MYO7A MYOF MYT1L MZF1 MZT2A NAAA NAB2 NACAD NAE1 NAP1L1 NARF NARS2 NAV2 NAXD NCAPG NCAPG2 NCAPH NCK2 NCOA4 NCOR2 NCS1 NDE1 NDNF NDST3 NDUFA3 NDUFB6 NDUFV1 NECAB2 NECTIN2 NEDD9 NEK3 NEK7 NEMP1 NET1 NEU3 NEUROD2 NFAT5 NFATC2IP NFATC3 NFATC4 NFE2L3 NFIL3 NFKB1 NFKB2 NFKBIA NFKBIB NFKBIE NFKBIL1 NFYA NHEJ1 NHERF1 NHERF2 NHLH1 NHP2 NID1 NIPA2 NIPSNAP1 NIT2 NLRX1 NMD3 NME4 NMI NMRK1 NMT1 NNT NOL11 NOP10 NOTCH1 NOVA2 NPC1 NPC2 NPM3 NPR1 NPRL2 NPRL3 NR1H2 NR2F2 NR4A2 NR4A3 NRBP1 NRDC NRDE2 NRGN NRP2 NRSN2 NSFL1C NSL1 NUCKS1 NUDT18 NUDT9 NUMA1 NUP133 NUP153 NUP155 NUP205 NUP37 NUP43 NUP58 NUSAP1 NXF1 NXPH4 OCEL1 ODF2 OGA OGFOD2 OGFOD3 OGN OLFML2B OPCML OPN3 OR12D3 ORAI3 OSBPL2 OSBPL9 OSGIN1 OSTM1 OTUB2 OTUD4 OVOL2 OXLD1 P2RY1 P4HA1 P4HB PACS1 PACSIN3 PAFAH2 PAK1 PAK3 PAK4 PAK5 PALMD PAPOLA PAPSS1 PARD6A PARP1 PARP11 PARP16 PARP4 PARVA PAX8 PBXIP1 PCDH12 PCDHA9 PCDHB12 PCDHB3 PCID2 PCK2 PCSK7 PDCD1LG2 PDCD4 PDCD5 PDE1B PDE2A PDHA1 PDHB PDHX PDIA4 PDIA5 PDK2 PDLIM2 PDLIM7 PDP1 PDSS2 PDXDC1 PDYN PEA15 PEBP1 PECR PES1 PEX11A PEX11B PEX13 PFKFB2 PFKP PGAP6 PGGHG PGGT1B PGLS PGLYRP4 PGM1 PHACTR1 PHKA1 PHKG2 PHLDA2 PHYHIP PI3 PIAS2 PIAS4 PIBF1 PICALM PIEZO2 PIGB PIGP PIGV PIK3C2B PIK3C3 PIK3CD PIK3IP1 PIK3R3 PILRA PIP4K2B PIP4K2C PITPNB PITPNC1 PITRM1 PKD1 PKIA PKM PKMYT1 PKN2 PLA2G6 PLAC8 PLAU PLAUR PLCB3 PLCH2 PLCXD1 PLD1 PLEKHA1 PLEKHA6 PLEKHB2 PLEKHF2 PLEKHG3 PLEKHJ1 PLEKHO2 PLK1 PLK4 PLN PLOD1 PLS1 PLSCR3 PLXNA3 PMAIP1 PMEL PMEPA1 PMF1 PMPCA PNISR PNKP PNO1 PNP PNPLA3 PNPLA4 PNRC1 PODXL POFUT2 POLA1 POLD4 POLDIP2 POLE2 POLL POLR1C POLR1E POLR2D POLR2E POLR2G POLR2K POLR3G POLR3K POP5 POU3F1 POU6F1 PPA1 PPA2 PPARA PPARD PPFIA3 PPIA PPIC PPIH PPIP5K1 PPIP5K2 PPM1G PPOX PPP1R12A PPP1R12B PPP1R13B PPP1R15A PPP1R16B PPP1R37 PPP2CA PPP2CB PPP2R1B PPP2R2A PPP2R3A PPP2R3B PPP2R5B PPP3CA PPP3R1 PPP4R3A PRAMEF10 PRDM10 PRDX1 PRDX2 PRDX3 PRDX4 PRKAA1 PRKAG2 PRKAR1B PRKAR2A PRKCG PRKCQ PRKCSH PRKG1 PRKRIP1 PROM1 PROS1 PROZ PRPF40A PRR14 PRR15L PRR5 PRRC2A PRSS16 PRUNE1 PSAP PSG2 PSMA1 PSMA3 PSMA4 PSMA6 PSMB3 PSMB4 PSMB8 PSMC5 PSMC6 PSMD1 PSMD10 PSMD12 PSMD14 PSMD3 PSMD6 PSMD8 PSMD9 PSME1 PTBP1 PTBP2 PTBP3 PTGER2 PTGS2 PTK2 PTK2B PTMA PTOV1 PTP4A2 PTPN1 PTPN2 PTPN4 PTPRC PTPRM PTPRO PTPRT PTRH2 PUDP PXMP2 PXN PYGB QKI QPCT QPRT QTRT2 R3HDM2 RAB11A RAB11FIP2 RAB21 RAB22A RAB29 RAB3A RAB40B RAB4A RAB5B RAB5C RABEP2 RABGAP1L RABGGTA RABIF RACGAP1 RAD1 RAD50 RAD51 RAD51D RAD52 RAD54B RAD9A RALYL RANBP10 RANBP3 RANBP6 RAP1GAP RAP1GAP2 RAP1GDS1 RAPGEF2 RAPGEF5 RASAL1 RASAL2 RBBP4 RBBP7 RBKS RBM12B RBM15 RBM15B RBM23 RBM4 RBMS3 RBP4 RCN2 RDX REEP5 RELA RELB REPIN1 RER1 RETREG2 REV1 RFC3 RFC5 RFK RFXAP RGS1 RGS16 RGS20 RHBDF2 RHCE RHOA RHOH RHOQ RHOT2 RIBC2 RIMS2 RIN2 RING1 RIPK2 RMND1 RNASEH2A RNASET2 RNF115 RNF122 RNF125 RNF2 RNF44 RNF6 RNFT1 ROCK2 RORC RPA1 RPA3 RPA4 RPGR RPIA RPL14 RPL24 RPL31 RPL34 RPL35 RPL38 RPL39L RPLP1 RPLP2 RPP30 RPP38 RPP40 RPS13 RPS15A RPS21 RPS23 RPS27A RPS27L RPS3A RPS5 RPS6KA2 RPSA RRP1B RRP7A RRP8 RRS1 RSAD1 RSU1 RTF2 RTL8C RTN3 RUBCN RUVBL1 RWDD1 RXYLT1 RYBP RYR3 S100A3 SAC3D1 SACM1L SACS SALL2 SAMD9 SATB1 SBSPON SC5D SCAPER SCARB1 SCCPDH SCD SCN3A SCNN1D SCP2 SCYL2 SCYL3 SDC4 SDHAF3 SDHB SEC13 SEC14L5 SEC23B SEC23IP SEC24A SEC63 SECISBP2L SEH1L SELL SELP SEMA4D SEMA5A SEMA6B SENP6 SERBP1 SERGEF SERINC3 SERPINB3 SERPINE2 SET SF3A1 SF3A3 SF3B3 SFN SGCB SGCD SGF29 SGMS1 SGPP1 SH2D2A SH3BGRL SH3BP5 SH3TC2 SHC1 SHISAL1 SHLD2 SHMT2 SHOC2 SIGIRR SIGLEC1 SIGLEC7 SIGLEC8 SIGLEC9 SIGMAR1 SIPA1L1 SIRT2 SIRT3 SIRT4 SKIC2 SKP1 SLC11A2 SLC12A2 SLC12A5 SLC14A1 SLC14A2 SLC15A2 SLC15A3 SLC16A2 SLC17A5 SLC19A2 SLC22A17 SLC23A2 SLC25A1 SLC25A13 SLC25A15 SLC25A17 SLC25A20 SLC25A22 SLC25A4 SLC25A5 SLC26A4 SLC27A3 SLC28A3 SLC29A2 SLC2A10 SLC2A11 SLC2A6 SLC30A1 SLC31A2 SLC33A1 SLC34A2 SLC35A1 SLC35B1 SLC35G2 SLC37A1 SLC37A4 SLC38A7 SLC39A6 SLC43A1 SLC47A1 SLC4A1AP SLC4A3 SLC50A1 SLC6A12 SLC6A6 SLC6A9 SLC7A11 SLC8A1 SLC8A2 SLC9A2 SLIRP SLTM SMAD2 SMAGP SMARCA4 SMARCA5 SMARCD2 SMARCE1 SMC4 SMG1 SMG8 SMPD1 SNAI1 SNAI2 SNAP25 SNCA SNED1 SNRK SNRNP27 SNRNP40 SNRPD1 SNRPD3 SNRPE SNRPF SNRPG SNW1 SNX11 SNX13 SNX4 SNX6 SOCS2 SOD2 SOD3 SON SORD SOS1 SOX2 SOX4 SP140L SP2 SP4 SPAG5 SPAG7 SPC25 SPCS1 SPCS3 SPDEF SPEG SPG21 SPI1 SPINT1 SPP1 SPRY2 SPSB1 SPTB SPTBN1 SPTBN5 SPX SQSTM1 SREBF2 SRF SRI SRM SRP72 SRPK3 SRPRB SRRM1 SRSF3 SRSF4 SRSF6 SS18L2 SSBP1 SSBP2 SSNA1 SSPN SSRP1 SSX7 ST13 ST3GAL5 ST6GALNAC2 ST6GALNAC4 ST7 STAM2 STAP1 STAP2 STARD7 STAT5B STIMATE STIP1 STK10 STMN1 STN1 STOM STON1 STRN3 STS STX11 STX12 STX16 STXBP2 STYK1 SULT1A1 SULT1A2 SUMO1 SUPT16H SUPT20H SUPT4H1 SUPT7L SURF2 SUSD6 SUV39H1 SUZ12 SV2A SYBU SYF2 SYK SYNCRIP SYNE2 SYNGR1 SYNGR3 SYNJ1 TACC3 TADA3 TAF10 TAF1C TAF4B TAOK2 TAOK3 TARS1 TATDN2 TBC1D13 TBC1D22A TBC1D31 TBC1D9B TBCA TBKBP1 TBL1X TBL2 TBP TBPL1 TBX1 TBX21 TBX5 TBXA2R TBXAS1 TCAF1 TCEA1 TCEA2 TCERG1 TCIM TDP1 TDRD7 TEAD1 TECR TEF TEK TERF2IP TERT TESC TET3 TEX10 TEX14 TF TFAP4 TFB1M TFB2M TFG TFRC TGFB2 TGFBRAP1 THAP10 THOC7 THOP1 THSD7A TIAM1 TIMM10 TIMM13 TIMM17A TIMM17B TIMM23 TIMM8A TIMP2 TINF2 TIPARP TIPIN TKFC TLCD3A TLK1 TLL2 TLN2 TLR2 TLR3 TLR4 TLR7 TLR8 TM2D1 TM4SF1 TM6SF1 TM7SF2 TMBIM6 TMCO1 TMED1 TMED10 TMED3 TMEM109 TMEM11 TMEM123 TMEM126B TMEM135 TMEM177 TMEM208 TMEM222 TMEM242 TMEM248 TMEM259 TMEM33 TMEM35A TMEM39B TMEM40 TMEM50A TMEM50B TMEM59L TMEM80 TMEM97 TMLHE TMOD2 TMPO TMPRSS2 TMPRSS4 TMX1 TNC TNFAIP2 TNFRSF10B TNFRSF11A TNFRSF25 TNFRSF4 TNFSF14 TNFSF8 TNIP1 TNKS2 TNMD TNN TNNI3 TNNI3K TNNT3 TNPO1 TNRC6B TOB1 TOMM34 TOP1 TOP2A TOP2B TOP3B TOR1A TOR1AIP1 TOR1B TOR3A TP53 TP53BP2 TP73 TPO TPP2 TPSAB1 TPST2 TPT1 TPX2 TRA2A TRAF4 TRANK1 TRAPPC14 TRAPPC6A TREX2 TRHDE TRIM13 TRIM22 TRIM23 TRIM46 TRIM62 TRMT1 TRMT13 TRMT2B TRMT61A TRNAU1AP TRO TRPC6 TRPS1 TRRAP TSC2 TSC22D2 TSC22D3 TSFM TSHZ2 TSKS TSNAXIP1 TSPAN13 TSPAN3 TSPAN6 TSPAN8 TSPYL1 TSPYL4 TSR1 TSR2 TST TTC12 TTC19 TTC4 TTLL1 TTLL4 TUBA8 TUBB TUBB2B TUBB4B TUSC3 TUT1 TUT4 TXK TXN TXNL4A TXNRD1 TXNRD2 TYROBP U2AF1 U2AF2 UAP1 UAP1L1 UBA1 UBA3 UBAP2 UBAP2L UBE2A UBE2C UBE2E1 UBE2S UBE2W UBE3C UBL4A UBL5 UBN1 UBP1 UBQLN2 UBR4 UBR7 UCK2 UFM1 UGGT2 ULK1 UMPS UNG UPF2 UPF3A UPK1A UQCC1 UQCRFS1 URB2 URM1 USB1 USP1 USP15 USP16 USP20 USP25 USP27X USP7 UST UTP18 UVRAG VAMP4 VAPB VAV2 VAV3 VCL VCP VCPIP1 VEZF1 VGF VHL VKORC1 VLDLR VPS11 VPS53 VSIG4 VWA5A VWF WAPL WARS2 WASHC4 WASHC5 WBP2 WBP4 WDR1 WDR12 WDR26 WDR3 WDR43 WDR46 WDR7 WDR77 WDTC1 WFS1 WHR1 WIF1 WIPI1 WNT5B WNT6 WRAP73 WSB2 XAF1 XBP1 XDH XPO1 XPO6 XPOT XRCC5 XRCC6 YIF1A YIPF4 YJU2B YRDC YTHDF2 ZBTB16 ZBTB22 ZBTB24 ZBTB35 ZBTB43 ZBTB44 ZBTB6 ZC2HC1A ZC3H12A ZC3H7B ZC3HAV1 ZC4H2 ZDHHC11 ZFAND6 ZFHX2 ZFP2 ZFP36 ZFPM2 ZFR2 ZFTRAF1 ZFX ZKSCAN4 ZMAT4 ZNF10 ZNF117 ZNF14 ZNF142 ZNF146 ZNF154 ZNF174 ZNF180 ZNF197 ZNF211 ZNF215 ZNF224 ZNF225 ZNF232 ZNF268 ZNF273 ZNF280B ZNF302 ZNF318 ZNF331 ZNF350 ZNF354A ZNF395 ZNF423 ZNF430 ZNF44 ZNF440 ZNF446 ZNF451 ZNF467 ZNF506 ZNF518A ZNF550 ZNF571 ZNF576 ZNF580 ZNF593 ZNF638 ZNF667 ZNF696 ZNF7 ZNF711 ZNF74 ZNF75D ZNF764 ZNF768 ZNF79 ZNF804A ZNF93 ZNHIT1 ZNHIT3 ZNHIT6 ZSWIM1 ZXDC ZZEF1
